Paper: PMC11149214
Gene lists read by software from the paper's tables and supplementary files (Rummagene). Names were converted to human gene symbols, whatever the organism studied; row order is not kept.

Column: 12935_2024_3387_MOESM2_ESM.pdf-1-Unnamed_0
Genes (9): ABI2, BRK1, CYFIP1, GYS1, NDUFA11, NDUFS1, OXSM, SLC2A1, WASF2

Column: 12935_2024_3387_MOESM2_ESM.pdf-2-FLNA
Genes (7): ACTB, CD2AP, FLNB, IQGAP1, MYH10, MYH9, TLN1

Column: 12935_2024_3387_MOESM6_ESM.pdf-0-Unnamed_0; 12935_2024_3387_MOESM6_ESM.pdf-0-Unnamed_3; 12935_2024_3387_MOESM10_ESM.xlsx-Sheet1-Results_of_univariate_Cox_regression_analysis_of_the_5_model_genes
Genes (5): ADH4, CFHR3, MMP1, NEIL3, STC2
